Paper: PMC6502405
Source: Rummagene, which extracts columns of genes from supplementary tables. Genes are given as human symbols even where the study used another organism, and not in the table's order.

Column: ppat.1007709.s013.xls-S1_Table_Contents-Unnamed_2
Caption: UV-inactivated MNV, as well as relative to live MNV-infected Stat1+/- littermate controls (Fig 1A, **S1 Table**)  Raw values of multiplex ELISA from Fig 1A with statistical analyses.Age- and sex-matched Stat1+/- and Stat1-/- littermates were infected with 107 PFU of UV-inactivated (UV) or live MNV via oral gavage. At 3 days post-infection ileum, Peyer`s patches (PP), mesenteric lymph nodes (MLN), spleen and liver lysates were prepared for Multiplex ELISA. Statistics: Log-linear regression analysis, p values indicate association with Stat1-/-Live-MNV set-up.(XLS)  Click here for additional data file
Genes (5): CALCA, CCL2, IL22, IL33, IL4

Column: ppat.1007709.s013.xls-S1_Table_Contents-Unnamed_5
Genes (9): CALCA, CCL2, IL10, IL13, IL2, IL21, IL31, IL4, TNF

Column: ppat.1007709.s013.xls-Ileum-Unnamed_1; ppat.1007709.s013.xls-Ileum-Unnamed_32; ppat.1007709.s013.xls-Peyer_s_Patches-Unnamed_1; ppat.1007709.s013.xls-Peyer_s_Patches-Unnamed_32; ppat.1007709.s013.xls-Mesenteric_Lymph_Nodes-Unnamed_1; and 5 more
Genes (18): CALCA, CCL2, CSF2, CSF3, IL10, IL13, IL18, IL2, IL21, IL22, IL3, IL31, IL33, IL4, IL5, IL6, IL9, TNF
